Gene lists read by software from the paper's tables and supplementary files (Rummagene). Names were converted to human gene symbols, whatever the organism studied; row order is not kept.

Genes (42): ACTR3, ACVR1, ARHGEF12, AXIN1, BCAR1, BCL2, BID, CALM3, CASP6, CCR7, CITED2, CRKL, DFFA, DFFB, FLT4, GNAQ, GRB2, HDAC1, HDAC9, IL10, IRAK3, LY96, MAP2K1, MAP4K4, MAPK1, MAPK8, MAPT, MYC, NFATC2, NFKBIA, PIK3CA, PIK3R1, PPP3CB, PSMB1, PTPA, RAC1, RAPGEF2, SMAD4, SOS1, SP1, STAT5B, VAV1
Column: oncotarget-07-35932-s004.xlsx-c2_cp_biocarta_v4_0_symbols-Unnamed_26
Caption: 15 pathways correlated with at least one gene set using a P <0.01 (see **Supplementary Tables 5**)

Genes (41): ACTA1, ARHGEF1, ARHGEF9, ARNT, BIRC2, BRAF, CAMK1, CAMK2B, CAV1, CD79B, CPT1B, DFFB, FASLG, GIT2, GNAQ, GRB2, HDAC4, HMGN1, HRAS, IKBKB, IL4, IL6, INSR, MAP2K7, MAPK1, MAPK3, MYC, NFKB1, PAK1, PPP2R3A, PPP3CA, PRKAR2A, PRKCQ, PSMD8, RAC1, RAPGEF1, RB1, RFC1, RPS6KA1, SMAD3, SOS1
Column: oncotarget-07-35932-s004.xlsx-c2_cp_biocarta_v4_0_symbols-Unnamed_27
Caption: 15 pathways correlated with at least one gene set using a P <0.01 (see **Supplementary Tables 5**)

Genes (39): AKT1, ARHGDIB, ARHGEF2, ARPC1B, BMP4, CALM3, CAMK1, CAMK2D, CASP6, DVL1, FASLG, HLA-DRB1, IL1A, IL4R, ITGB1, MAP2K3, MAP2K6, MAP3K7, MAPK1, MAPK8, MED1, MRPL11, NFATC1, NFATC4, PAK1, PIK3R1, PLCG1, PPP2R2C, PPP3CA, PPP3CB, PSMC4, RAPGEF1, RPS6KA1, RPS6KA3, RPS6KA5, SMAD4, STAT5A, TGFB3, TNFRSF1B
Column: oncotarget-07-35932-s004.xlsx-c2_cp_biocarta_v4_0_symbols-Unnamed_28
Caption: 15 pathways correlated with at least one gene set using a P <0.01 (see **Supplementary Tables 5**)

Genes (38): AGT, APC, ARHGEF5, ARHGEF9, CARM1, CASP3, CCNE1, CRKL, CSNK1A1, FAF1, FOS, GNB1, IL11, IL5, ITGB1, MAP2K1, MAP2K3, MAP2K6, MAP3K1, MAP3K5, MAP3K7, NFATC2, NFATC4, NFKBIA, NMI, NRG2, PIK3CG, PLCG1, PPP3CA, PPP3CB, PRKAG1, PRKAR1A, PRKAR1B, PRKDC, PSMC6, PTK2B, RPS6KA1, STAT5B
Column: oncotarget-07-35932-s004.xlsx-c2_cp_biocarta_v4_0_symbols-Unnamed_29
Caption: 15 pathways correlated with at least one gene set using a P <0.01 (see **Supplementary Tables 5**)

Genes (34): ARHGEF1, ARPC3, BMP2, CAMK2G, CD14, CRKL, CYCS, GAB1, GRB2, GTF2F1, HLA-DRA, IL18R1, MAP3K1, MAP3K7, MAPK13, MAPK14, MAPK3, MAPK7, MUSK, MYC, NFATC3, PARP1, PIK3CA, PIK3R1, PLCG1, PPP2R5E, PPP3CA, PRKAR2A, PRKDC, RAC1, RPS6KA5, STAT5B, STAT6, TNFRSF1A
Column: oncotarget-07-35932-s004.xlsx-c2_cp_biocarta_v4_0_symbols-Unnamed_30
Caption: 15 pathways correlated with at least one gene set using a P <0.01 (see **Supplementary Tables 5**)

Genes (31): AGTR1, ARHGEF2, ARHGEF5, CASP2, DFFA, GNB1, GRB2, GTF2E1, IRS1, ITGB1, JAK2, MAP2K1, MAP3K7, MAPK13, MAPK3, NFATC1, NPPA, PARP1, PIK3CG, PIK3R1, PLA2G4A, PLCG1, PPP2R5D, PRKAR1A, PRKAR1B, RELA, SOS1, STAT5A, TAB1, TLN1, TLR3
Column: oncotarget-07-35932-s004.xlsx-c2_cp_biocarta_v4_0_symbols-Unnamed_31
Caption: 15 pathways correlated with at least one gene set using a P <0.01 (see **Supplementary Tables 5**)

Genes (27): ARHGEF19, ARPC2, BMP7, CALM3, CCNB1, CDK5, DFFB, GNB1, GRB2, HDAC1, LAT, MAP2K7, MAP3K1, MAP3K3, MAPK1, MAPK3, NFATC3, NFKB1, NFKBIA, PIK3CG, PIK3R1, PRKAR1A, PRKAR2A, RASA1, SOS1, TLN1, TLR4
Column: oncotarget-07-35932-s004.xlsx-c2_cp_biocarta_v4_0_symbols-Unnamed_32
Caption: 15 pathways correlated with at least one gene set using a P <0.01 (see **Supplementary Tables 5**)

Genes (27): ARHGEF1, ARPC2, CALM3, CD247, DAXX, DVL1, GNB1, GSK3B, IKBKB, LAMA4, MAP2K1, MAP3K9, MAPK3, MYC, NFATC2, NFKB1, NFKBIA, PFN1, PIK3R1, POLR2A, PPP2R5C, PRKAR1B, PRKG1, PTK2B, SOS1, STAT5A, TAB1
Column: oncotarget-07-35932-s004.xlsx-c2_cp_biocarta_v4_0_symbols-Unnamed_33
Caption: 15 pathways correlated with at least one gene set using a P <0.01 (see **Supplementary Tables 5**)

Genes (24): ACTG1, ARHGEF5, BMP5, CALM3, CAMK1, CD3D, CREB1, FOS, FYN, GATA4, HDAC2, IL6, MAP2K6, MAP3K4, MAPK1, MAPK3, NFKBIA, PLCG1, PRKAR2A, PRKG2, PTK2B, RAC1, RPS6KA1, TLR7
Column: oncotarget-07-35932-s004.xlsx-c2_cp_biocarta_v4_0_symbols-Unnamed_34
Caption: 15 pathways correlated with at least one gene set using a P <0.01 (see **Supplementary Tables 5**)

Genes (20): AGT, ARHGEF19, BCR, BMP10, CALM3, CALR, CD3E, FOS, MAP2K6, MAP2K7, MAPK1, NFATC1, NFATC2, NFKB1, PAK6, PHB2, PIK3CG, PPP2R5B, RAC1, TNFRSF1B
Column: oncotarget-07-35932-s004.xlsx-c2_cp_biocarta_v4_0_symbols-Unnamed_35
Caption: 15 pathways correlated with at least one gene set using a P <0.01 (see **Supplementary Tables 5**)

Genes (20): ACACA, AXIN1, CAMK4, CD3G, CDC42, FOS, GRB2, HDAC10, LPL, LYN, MAP3K10, MAP3K7, NFATC2, NFKB1, PIK3R1, PRKDC, PTK2B, SOS1, SP1, TLR2
Column: oncotarget-07-35932-s004.xlsx-c2_cp_biocarta_v4_0_symbols-Unnamed_36
Caption: 15 pathways correlated with at least one gene set using a P <0.01 (see **Supplementary Tables 5**)

Genes (19): ACTN2, AGTR2, DAXX, FABP1, FOS, HAND1, MAP3K9, MAPK1, MYC, NFATC1, NFKB1, NFKBIA, PIK3CG, PPP3CB, PRKAR1B, RAC1, SMAD4, SOS1, TNFRSF1A
Column: oncotarget-07-35932-s004.xlsx-c2_cp_biocarta_v4_0_symbols-Unnamed_37
Caption: 15 pathways correlated with at least one gene set using a P <0.01 (see **Supplementary Tables 5**)

Genes (18): ACTN3, BAG4, DAXX, EP300, GRB2, IKBKB, MAPK1, NFATC1, NFKBIA, PIK3CG, PIK3R1, PPP2R3B, PPP3CA, PRKACB, RAC1, SMAD1, SOS1, STAT5B
Column: oncotarget-07-35932-s004.xlsx-c2_cp_biocarta_v4_0_symbols-Unnamed_38
Caption: 15 pathways correlated with at least one gene set using a P <0.01 (see **Supplementary Tables 5**)

Genes (12): FAS, LYN, MAP2K5, MAPK1, MAPK3, MAPK8, NFKBIA, PIK3CA, PRKACG, RAC1, RELA, YWHAZ
Column: oncotarget-07-35932-s004.xlsx-c2_cp_biocarta_v4_0_symbols-Unnamed_39
Caption: 15 pathways correlated with at least one gene set using a P <0.01 (see **Supplementary Tables 5**)

Genes (11): ELSPBP1, FASLG, GSN, MAP3K11, MAPK1, MYC, NRIP1, PIK3R1, STAT5A, TRB, YWHAH
Column: oncotarget-07-35932-s004.xlsx-c2_cp_biocarta_v4_0_symbols-Unnamed_40
Caption: 15 pathways correlated with at least one gene set using a P <0.01 (see **Supplementary Tables 5**)

Genes (10): CDC42, CREB1, DUSP1, FYN, MAPK3, PKLR, PLCG1, PPP3CB, RELA, SOS1
Column: oncotarget-07-35932-s004.xlsx-c2_cp_biocarta_v4_0_symbols-Unnamed_41
Caption: 15 pathways correlated with at least one gene set using a P <0.01 (see **Supplementary Tables 5**)

Genes (9): APAF1, CALM3, ETS1, MAP2K6, MAPK1, PPARA, PPP3CA, TRA, YWHAG
Column: oncotarget-07-35932-s004.xlsx-c2_cp_biocarta_v4_0_symbols-Unnamed_42
Caption: 15 pathways correlated with at least one gene set using a P <0.01 (see **Supplementary Tables 5**)

Genes (8): CALM3, ETS2, MAP3K7, NCOA1, PIK3CA, PSEN2, PTK2B, YWHAE
Column: oncotarget-07-35932-s004.xlsx-c2_cp_biocarta_v4_0_symbols-Unnamed_43
Caption: 15 pathways correlated with at least one gene set using a P <0.01 (see **Supplementary Tables 5**)

Genes (7): FOS, FYN, MAP3K8, MYH2, PSEN1, SRA1, STAT6
Column: oncotarget-07-35932-s004.xlsx-c2_cp_biocarta_v4_0_symbols-Unnamed_44
Caption: 15 pathways correlated with at least one gene set using a P <0.01 (see **Supplementary Tables 5**)

Genes (7): FKBP1A, HSP90AA1, MAP3K12, NFATC2, NFKB1, SOS1, SPTAN1
Column: oncotarget-07-35932-s004.xlsx-c2_cp_biocarta_v4_0_symbols-Unnamed_45
Caption: 15 pathways correlated with at least one gene set using a P <0.01 (see **Supplementary Tables 5**)

Genes (7): LIF, MAP3K6, MAPK1, NFATC1, NFKBIA, PDGFA, TRAF2
Column: oncotarget-07-35932-s004.xlsx-c2_cp_biocarta_v4_0_symbols-Unnamed_46
Caption: 15 pathways correlated with at least one gene set using a P <0.01 (see **Supplementary Tables 5**)

Genes (6): AGT, EHHADH, FOS, MAP3K14, MAP4K1, MAPK1
Column: oncotarget-07-35932-s004.xlsx-c2_cp_biocarta_v4_0_symbols-Unnamed_47
Caption: 15 pathways correlated with at least one gene set using a P <0.01 (see **Supplementary Tables 5**)

Genes (5): MAP4K5, PIK3CG, PRKACB, PRKAR1A, TRAF1
Column: oncotarget-07-35932-s004.xlsx-c2_cp_biocarta_v4_0_symbols-Unnamed_48
Caption: 15 pathways correlated with at least one gene set using a P <0.01 (see **Supplementary Tables 5**)

Genes (5): LCK, PRKACG, PRKAR2A, RPS6KA2, TRADD
Column: oncotarget-07-35932-s004.xlsx-c2_cp_biocarta_v4_0_symbols-Unnamed_49
Caption: 15 pathways correlated with at least one gene set using a P <0.01 (see **Supplementary Tables 5**)

Genes (5): BCL2, PIK3R1, PRKAR1B, RPS6KA3, SP1
Column: oncotarget-07-35932-s004.xlsx-c2_cp_biocarta_v4_0_symbols-Unnamed_50
Caption: 15 pathways correlated with at least one gene set using a P <0.01 (see **Supplementary Tables 5**)

Genes (499): AAAS, ABHD10, ACO1, ACOT7, ACSL4, ACTN1, ACTR1B, ADARB1, ADM, ADPRM, AIP, AKIRIN1, AKR1B10, AKR1C1, AKT3, ALDH1A3, ALG5, ANAPC15, ANGPTL4, ANTXR2, ANXA1, ANXA3, APEX2, APLNR, APOL2, APOL3, APRT, AQP9, AREG, ARHGEF15, ASPNAT, ATP13A3, ATXN1, B2M, BAK1, BCL2A1, BCL3, BEX1, BHLHE22, BIRC5, BLCAP, BMP1, BNC1, BRCA1, BUB1, BUB1B, C1GALT1, C1QC, CA12, CA2, CA5B, CALD1, CAPG, CAPNS1, CASP4, CASP6, CASQ2, CCDC51, CCL11, CCL13, CCL8, CCNB1, CD68, CD80, CD81, CDC20, CDC25C, CDCA8, CDCP1, CDH3, CDH5, CDHR1, CDK1, CEBPD, CENPA, CENPE, CENPL, CENPN, CENPQ, CENPW, CEP55, CFAP97, CHCHD1, CHEK2, CHPF2, CIP2A, CISD3, CKAP2, CKS1B, CLDN8, CLPTM1L, CMC2, CNN3, COA3, COPRS, COTL1, COXFA4L3, CPD, CPE, CPNE8, CRABP2, CRELD2, CRYGD, CSTA, CSTB, CTPS1, CTSB, CTSC, CTSS, CWC22, CXCL2, CXCL9, CYP7B1, DAP, DAPK2, DBF4, DDOST, DEFB1, DEPDC1, DNTTIP1, DPAGT1, DPY19L1, DRAM1, DSE, DSG3, DTX3, DUSP6, DYNLT2, E2F8, ECI2, EEF1G, EIF4EBP1, ELK3, EMC7, EMCN, ENAH, ENG, ENTPD7, EOMES, EPGN, EPHB2, EXT1, EYA2, FABP4, FAIM, FAM110C, FAM20A, FAM20C, FBL, FBLIM1, FCF1, FLNA, FMNL2, FNDC3B, FOSL1, FSCN1, GALNT6, GCLC, GCLM, GEMIN2, GEMIN7, GGCT, GIMAP4, GINS1, GIPC2, GJB2, GLI3, GLYAT, GMDS, GMNN, GNG11, GOSR2, GPNMB, GPX1, GRIK3, GRN, GSR, GSS, GSTA3, GSTM5, GSTP1, GUSB, H2AC15, H2AC20, H2AC7, H2AX, H2AZ1, H2BC18, HAS3, HAUS2, HBEGF, HEG1, HIF1A, HIGD1B, HIRIP3, HLA-A, HLF, HMGA1, HMMR, HOMER3, HTATIP2, HTR1B, IAH1, ICOSLG, IER3, IFI16, IFITM2, IGSF8, IL17B, IL19, IL1B, IL20RA, IL2RG, IL33, IL36G, IL4R, INHBA, IQCJ, IRGM, ITGA1, ITGA6, KCNK1, KCTD12, KIF20B, KIFC1, KLF7, KLK6, KRT17, KRT6B, L3MBTL2, LAGE3, LAMC2, LETMD1, LGALS9B, LILRB3, LILRB4, LIMD2, LIPN, LIX1L, LRAT, LRR1, LRRC4, LRRC8B, LRRC8C, LSM1, LSM3, LSM8, LST1, LTAP1, LY96, MAD2L1, MAFB, MAL, MAN1A1, MAP1B, MAPK6, MCUB, ME2, MEST, MET, METTL21A, MFSD1, MGP, MIEN1, MIS18A, MLKL, MMD, MMP12, MPP1, MPV17L2, MRPL33, MRPS14, MRPS23, MRPS25, MS4A7, MSN, MTAP, MTHFS, MYO1B, MYOF, NABP2, NAIP, NAV1, NCAPG, NCEH1, NDC80, NDUFS6, NINJ1, NME1-NME2, NRIP1, NSMCE1, NT5DC2, NT5E, NUBP2, NUF2, NUP37, NUTF2, OAS1, ODAPH, OMA1, OR2Y1, ORM1, OSMR, PARM1, PARPBP, PBK, PBX2, PCDHB11, PCDHB12, PCDHB15, PCDHB16, PCDHB8, PCDHGA11, PCDHGC3, PDE7A, PDE8A, PDIA4, PDLIM7, PDPN, PGAM1, PHF10, PHLDA1, PHLDB2, PI15, PI4K2B, PIGC, PIGF, PIN4, PITPNC1, PLAT, PLAU, PLEKHB2, PLET1, PLIN2, PLK1, PLOD2, PLSCR1, PMCH, PMF1, POLR2G, POMP, PPARD, PRAF2, PRC1, PREB, PRELID2, PRIMPOL, PRKAR1A, PROCR, PRR11, PRXL2A, PSMB10, PSMB8, PSMB9, PSMD5, PSPH, PTGS2, PTHLH, PTPRK, PTPRZ1, PXDC1, PYHIN1, RAB31, RAB4A, RAB5IF, RANBP17, RBP1, RBPMS, RCAN1, RESF1, RHBDL2, RHOC, RIPK1, RNASEH2C, RNF122, RPL13, RPL30, RPL34, RPL35A, RPL36AL, RPL6, RRM1, RUNDC1, RUNX1, RUVBL1, S100A8, S100A9, S100G, SAMHD1, SARNP, SCARB2, SEC11A, SEC61B, SELENOH, SELENOM, SERINC2, SERPINA1, SERPINA3, SERPINB1, SERPINE1, SFT2D1, SGCB, SGPP2, SHCBP1, SIAH3, SKA2, SKA3, SLC16A14, SLC20A1, SLC2A1, SLC2A12, SLC30A5, SLC35A1, SLC36A4, SLC3A2, SLC4A7, SLC7A11, SLC7A8, SLCO2A1, SLFN12, SLFN13, SLIT2, SLITRK5, SMC2, SMIM30, SMO, SNX24, SOX18, SPATA6, SPC25, SPDL1, SPON2, SPRR1A, SQOR, SREK1IP1, ST3GAL1, ST3GAL4, ST3GAL6, STAB1, STK38L, STOM, STT3A, SULT1B1, SULT1E1, SURF4, SUSD1, SYCE2, SYNJ2BP, TACC3, TAGLN2, TAP2, TBP, TCIM, TENM3, TFB2M, TFDP1, TGFBI, TIMCC, TIRAP, TKT, TMEM117, TMEM204, TMEM208, TMIGD1, TMPRSS11B, TMPRSS11E, TNC, TNFRSF10A, TNFRSF12A, TOMM5, TOP2A, TP53I11, TPP1, TPSB2, TPX2, TRAM1, TRAPPC2L, TRIM5, TRMT112, TRMT6, TSPAN3, TTK, TUBB, TXNDC12, UBE2C, UBXN8, UGDH, UPP1, UQCRH, WDR74, XDH, XTBD1, YIPF1, ZCCHC17, ZDHHC18, ZDHHC6, ZNF594, ZSCAN4, ZYX
Column: oncotarget-07-35932-s003.xlsx-Feuil1-TGS_1
Caption: Table 2. Details of the genes included in each gene set are provided in **Supplementary Table 4**

Genes (494): AADAC, AADACL2, ACADM, ACE2, ACER1, ACOX2, ACP7, ACSL1, ACTA1, ACTL7B, ADA, ADD3, ADGRG2, ADH1C, AHSG, AIF1L, AKAP7, AKR1E2, ALDH3A1, ALOXE3, ANGPTL1, ANKRD35, ANO2, ANO8, ANO9, ANPEP, ANXA9, APCDD1, APPL2, ARHGAP26, ARHGAP29, ARHGAP40, ARHGEF26, ARHGEF37, ARRDC4, ASB17, ASPN, ASPRV1, ATG9B, ATP10B, ATP1A2, ATP1B1, ATP2A1, ATP2B4, ATP6V0A2, ATP6V0E2, ATP8A1, AVIL, B3GALT2, BAIAP2, BAMBI, BGLAP, BMP4, C1orf116, C6orf15, CALML3, CAMKK1, CAMKV, CAMSAP3, CAPSL, CASQ1, CATSPERG, CCDC80, CCND2, CD36, CD82, CDKL5, CDNF, CDO1, CES1, CHAC1, CHL1, CILP, CKM, CKMT2, CLCN1, CLDN10, CLIC3, CLMN, CLN8, CLU, CMTM8, CNST, COBL, COX6A2, COX7A1, CPA4, CPED1, CPM, CRABP1, CRIP1, CRLF3, CRNN, CROT, CRYAB, CRYBG2, CSRP2, CSRP3, CTNNBIP1, CTTNBP2, CYB561, CYBRD1, CYP2A6, CYP2F1, CYP2S1, CYP3A7, DAPL1, DBP, DCN, DENND1B, DES, DHRS9, DIRAS1, DKKL1, DLG2, DLX3, DMPK, DNASE1L2, DOCK11, DOCK8, DPT, DSG1, DSG4, DUSP14, DUSP18, DUSP5, ECM1, ECM2, EEPD1, EFEMP1, ELMOD1, EMP1, ENO3, EPB41L3, EPB41L4B, EPS8L1, ESYT3, EVPL, F3, FABP6, FAM3B, FAR2, FBXO32, FBXO45, FETUB, FJX1, FLT3LG, FMO1, FMO2, FNDC9, FOXA1, FSD1L, FUT2, FXYD1, FXYD4, FYN, FZD3, GABBR1, GADD45B, GAL3ST2, GAS7, GBA2, GDPD1, GDPD3, GEMIN4, GGH, GLB1L2, GM2A, GNAT3, GNGT1, GPC3, GPLD1, GRHL3, GRIN3A, GSDMA, GSN, GTF2H3, H4C9, HBB, HEBP2, HECA, HEPHL1, HHIP, HMCN1, HOMER2, HPGD, HPSE, HS3ST1, HSBP1L1, HYAL4, IFI16, IGFBP5, IL18, IL36RN, INTS6L, ISL1, KAZALD1, KCTD4, KDM5D, KLF12, KLHL41, KLK11, KLK14, KLK15, KLK3, KLK9, KPLCE, KPRP, KRT15, KRT23, KRT24, KRT31, KRT32, KRT34, KRT35, KRT36, KRT39, KRT4, KRT75, KRT76, KRT78, KRT80, KRT81, KRT84, KRT86, KRTAP1-1, KRTAP1-3, KRTAP1-5, KRTAP13-1, KRTAP13-2, KRTAP2-1, KRTAP2-4, KRTAP26-1, KRTAP27-1, KRTAP3-1, KRTAP3-3, KRTAP4-3, KRTAP4-8, KRTAP4-9, KYAT1, LDLRAD3, LEF1, LGALSL, LIPK, LIPM, LMO7, LMOD2, LNX1, LPIN3, LRATD1, LRP4, LRRC15, LRRC20, LSMEM1, LUM, LURAP1L, LYG1, LYNX1, LYPD6, LYRM7, MAB21L4, MAL2, MAP2, MAP3K20, MAPDA, MAPK13, MB, MEOX2, MFAP4, MFAP5, MICAL2, MLC1, MME, MOSPD1, MSTN, MSX2, MUC15, MXD1, MYBPC1, MYH1, MYH14, MYH4, MYL11, MYO6, MYOM1, MYOT, MYOZ1, MYOZ2, NAALADL2, NCCRP1, NDRG2, NEB, NEDD4L, NLRP10, NMU, NPNT, NPR3, NRAP, NT5C3A, NTF3, NTS, OR10V1, OR1A1, OR2A12, OR2A5, OR4C13, OR4F3, OR6B1, OR6N1, OR8D1, OR9A2, OSBPL1A, OTUB2, P2RY4, PADI1, PAQR5, PCDH19, PCDHA7, PCDHAC1, PCDHGA2, PCDHGA6, PDE9A, PDLIM4, PDZD2, PFKM, PGAM2, PHLDB1, PHYHIP, PIK3CB, PIK3R3, PIR, PLA2G4F, PLAAT3, PLAGL1, PLB1, PLCXD2, PLEKHA2, PLEKHN1, PLK3, PLPPR4, PLXDC2, POF1B, PORCN, POU2F3, PPFIBP2, PPL, PRDM1, PRDX6, PRKAA2, PRKCH, PRR9, PSAPL1, PSORS1C2, PSTPIP1, PTGER3, PTGFR, PTN, PVALB, RAB27B, RAPGEF4, RARRES1, RASGEF1B, RASSF9, RBP7, RHBG, RIT2, RNASE1, RNF208, RNF223, RNF39, ROBO2, RPL10, RPS16, RPSA, RPTN, RTN2, RUNDC3A, RUNX2, SAA1, SACK1A, SAMD5, SCEL, SCGB1A1, SCGB3A2, SCN7A, SDCBP2, SDR16C5, SDR9C7, SEC14L1, SELENBP1, SEMA3D, SEMA4G, SEMA6A, SEPTIN5, SERPINA12, SERPINA9, SERPINB10, SERPINB11, SERPINB13, SERPINB4, SERPINB7, SERPINB8, SERPING1, SFI1, SGCG, SH3GL2, SIM2, SLC12A2, SLC15A1, SLC26A9, SLC28A3, SLC35G1, SLC37A2, SLC46A2, SLC5A9, SLC6A19, SLC9A3, SLITRK2, SLPI, SLURP1, SMPDL3A, SMPX, SMS, SNCAIP, SNTB1, SORBS1, SORT1, SPA17, SPNS2, SPTLC3, SPTSSB, ST6GALNAC1, STRA6, SULT2A1, SYT10, SYTL1, TBC1D24, TCAP, TESC, TEX9, TGM7, THBS4, THEM4, THOP1, TIMP3, TLCD4, TMEM109, TMEM184A, TMEM45A, TMPRSS11A, TMPRSS11F, TNFRSF19, TNFSF4, TNNC2, TNNI2, TNNT3, TNXB, TOB1, TPPP, TPPP3, TRABD2B, TRIM2, TSGA10, TSPAN6, TSPAN7, TST, TTN, TUFM, TXLNB, TXNIP, UACA, UGT1A6, UGT2B28, USP2, USP54, USP6NL, UXT, VEGFD, VSIG10L, WFDC2, WIF1, WNK2, XIRP2, XKRX, YOD1, ZDHHC9, ZNF14, ZNF354B, ZNF43, ZNF618, ZNF623, ZNF711, ZNF93, ZSCAN2
Column: oncotarget-07-35932-s003.xlsx-Feuil1-TGS_3
Caption: Table 2. Details of the genes included in each gene set are provided in **Supplementary Table 4**

Genes (146): ADM, AKIRIN1, AKR1B10, AKT3, ANXA3, APEX2, APLNR, AQP9, AREG, B2M, BCL2A1, BUB1, CCL11, CCL13, CCL8, CDC20, CDH5, CDK1, CENPA, CENPW, CEP55, CISD3, COA3, COPRS, CPE, CSTA, CSTB, CTSC, CTSS, CXCL9, CYP7B1, DUSP6, EEF1G, EMCN, ENG, FABP4, FBLIM1, FCF1, FOSL1, FSCN1, GCLC, GCLM, GIPC2, GLI3, GLYAT, GSR, GSTA3, GSTP1, H2AC15, H2AC20, H2AZ1, HBEGF, HEG1, HIGD1B, IER3, IFITM2, IGSF8, IL1B, IL2RG, IL36G, INHBA, KCTD12, KIFC1, KLF7, KLK6, KRT6B, LAGE3, LILRB3, LRR1, LRRC8B, LRRC8C, LY96, MAN1A1, MAPK6, MGP, MMP12, MRPS14, MTAP, MTHFS, NAIP, NCAPG, NT5DC2, NUTF2, OAS1, OMA1, PBK, PCDHGA11, PGAM1, PHLDA1, PI15, PLET1, PLOD2, PMF1, POLR2G, PPARD, PREB, PROCR, PRR11, PRXL2A, PSMB10, PSMD5, PSPH, PTGS2, PTHLH, PXDC1, RAB5IF, RPL13, RPL30, RPL34, RPL35A, RRM1, S100A8, S100A9, SELENOH, SELENOM, SERPINA1, SERPINA3, SERPINB1, SFT2D1, SGPP2, SHCBP1, SLC16A14, SLC20A1, SLC2A1, SLC3A2, SLC7A11, SLCO2A1, SLFN12, SLFN13, SLIT2, SPRR1A, SQOR, TACC3, TCIM, TENM3, TFDP1, TMEM117, TMEM204, TMPRSS11B, TMPRSS11E, TOP2A, TPSB2, TRMT112, UBE2C, UPP1, ZDHHC6
Column: oncotarget-07-35932-s003.xlsx-Feuil1-EGS_1
Caption: Table 2. Details of the genes included in each gene set are provided in **Supplementary Table 4**

Genes (199): ACADM, ACE2, ADA, ADD3, ADGRG2, AIF1L, AKR1E2, ANO2, ANO9, ANXA9, APOC1, ARHGAP29, ARHGEF26, ARHGEF37, ASPRV1, ATP8A1, BAMBI, BGLAP, BMP4, CALML3, CAPSL, CATSPERG, CDO1, CEACAM21, CES1, CHAC1, CHL1, CLIC3, CMTM8, CPM, CRISP3, CRLF3, CRNN, CSRP2, CTSL, CTTNBP2, CYP2F1, CYP2S1, DAPL1, DCN, DMPK, DNASE1L2, DSG4, ECM1, EFEMP1, ELMOD1, EMP1, EPS8L1, F3, FAM3B, FAR2, FMO2, FNDC9, FSD1L, FTHL17, FXYD4, FZD3, GADD45B, GAS7, GLB1L2, GNAT3, GNGT1, GPC3, GPLD1, GRAMD1C, GRIN3A, GSN, HBB, HPGD, HSBP1L1, HYAL4, IFITM2, IGFBP5, IL18, ISL1, KAZALD1, KCTD4, KLK15, KRT15, KRT23, KRT24, KRT31, KRT34, KRT35, KRT36, KRT39, KRT76, KRT78, KRT80, KRT81, KRT84, KRT86, KRTAP1-1, KRTAP1-3, KRTAP1-5, KRTAP13-1, KRTAP13-2, KRTAP15-1, KRTAP2-1, KRTAP2-4, KRTAP26-1, KRTAP27-1, KRTAP3-1, KRTAP3-3, KRTAP4-2, KRTAP4-3, KRTAP4-4, KRTAP4-7, KRTAP4-8, KRTAP4-9, KRTAP9-1, KRTAP9-6, LIPK, LIPM, LMO7, LRRC15, LURAP1L, LYG1, LYPD2, LYRM7, MAB21L4, MAP3K20, MICAL2, MLC1, NAALADL2, NDRG2, NLRP10, NMU, OR5P2, OR6N1, OR7G2, OR8K3, OR9A2, OSBPL1A, P2RY4, PAQR5, PCDHA7, PDLIM3, PDLIM4, PDZD2, PIK3R3, PIR, PLAGL1, POF1B, PORCN, PPL, PRR9, PTGER3, RAPGEF4, RASGEF1B, RASSF9, RNASE1, RNF223, ROBO2, RPS16, SAA1, SCEL, SCGB1A1, SELENBP1, SEMA3D, SEMA6A, SERPINA12, SERPINA9, SERPINB10, SERPINB11, SERPINB13, SERPINB4, SERPINB7, SFI1, SLC10A4, SLC15A1, SLC26A9, SLC46A2, SNCAIP, SNTB1, SORT1, SP140, SPINK6, ST6GALNAC1, SYT10, TCF7, TCHH, TESC, TGM7, TMEM45A, TMPRSS11A, TMPRSS11F, TRABD2B, TSPAN6, TXNIP, UBALD2, UXT, WFDC2, XKRX, ZBED4, ZNF14, ZNF623, ZNF93, ZSCAN4
Column: oncotarget-07-35932-s003.xlsx-Feuil1-EGS_3
Caption: Table 2. Details of the genes included in each gene set are provided in **Supplementary Table 4**

Genes (19): APOL3, CASP4, COXFA4L3, CRABP2, DAP, GPNMB, HLA-A, IFI16, IRGM, LGALS9B, MAL, PLIN2, PRELID2, PSMB9, PYHIN1, RBP1, SAMHD1, TFB2M, UPP1
Column: oncotarget-07-35932-s003.xlsx-Feuil1-IGS_1
Caption: Table 2. Details of the genes included in each gene set are provided in **Supplementary Table 4**

Genes (53): ACTA1, ATP2A1, CD36, CDSN, CKM, CLMN, COBL, COX6A2, COX7A1, CPA4, CRABP1, CRYAB, CSRP3, DES, DPT, ENO3, FETUB, FXYD1, HOMER2, HRNR, KPLCE, KPRP, KRT10, LUM, LYNX1, MB, MFAP4, MSTN, MSX2, MYBPC1, MYH1, MYH4, MYL11, MYOM1, MYOT, NCCRP1, NEB, PFKM, PGAM2, PTN, PVALB, RBP7, RPTN, SLC12A2, SMPX, SMS, TCAP, TNNC2, TNNI2, TNNT3, TTN, TXLNB, XIRP2
Column: oncotarget-07-35932-s003.xlsx-Feuil1-IGS_3
Caption: Table 2. Details of the genes included in each gene set are provided in **Supplementary Table 4**

Genes (48): ACTN1, ASPNAT, BHLHE22, CA5B, CASP6, CCNB1, CD80, CDCP1, CDHR1, CHCHD1, CLDN8, COTL1, CXCL2, DRAM1, DSE, EOMES, EYA2, FAM20A, FLNA, GGCT, GNG11, GRIK3, HTR1B, IL20RA, LAMC2, LILRB4, LRAT, MPV17L2, NT5E, NUF2, PARM1, PDE8A, PTPRZ1, RUNX1, S100G, SERPINA3, SERPINE1, SLC2A12, SMO, SPC25, ST3GAL4, STOM, SULT1E1, SYNJ2BP, TGFBI, TMIGD1, TNC, UPP1
Column: oncotarget-07-35932-s003.xlsx-Feuil1-LGS_1
Caption: Table 2. Details of the genes included in each gene set are provided in **Supplementary Table 4**

Genes (33): ACER1, ACP7, ALDH3A1, APCDD1, ATP2B4, ATP6V0E2, CCND2, DKKL1, EPB41L4B, FABP6, FYN, GDPD1, H4C9, HPSE, HS3ST1, IL36RN, KDM5D, KRT4, KYAT1, MUC15, NAT8, OR4X2, PCDHAC1, SDR16C5, SERPINB4, SERPING1, SLC28A3, SLURP1, TIMP3, TPPP3, TST, UGT2B28, ZNF43
Column: oncotarget-07-35932-s003.xlsx-Feuil1-LGS_3
Caption: Table 2. Details of the genes included in each gene set are provided in **Supplementary Table 4**

Genes (160): AAAS, ACO1, ADARB1, AIP, ALDH1A3, ANAPC15, ANGPTL4, ANXA1, APOL2, APRT, ARHGEF15, BEX1, BLCAP, BMP1, BNC1, C1GALT1, CA12, CA2, CALD1, CAPG, CAPNS1, CCNB1, CD81, CDH3, CEBPD, CENPN, CENPQ, CFAP97, CIP2A, CLPTM1L, CRYGD, CSTA, CTSB, CWC22, DPAGT1, DSG3, DTX3, DYNLT2, EIF4EBP1, EMC7, ENAH, ENTPD7, EPHB2, EXT1, FAIM, FAM110C, FAM20C, FMNL2, FNDC3B, GIMAP4, GJB2, GMDS, GPX1, GRN, GSS, GUSB, H2BC18, HAS3, HAUS2, HIF1A, HMMR, HOMER3, HTATIP2, IAH1, ICOSLG, IL17B, IL19, IL33, IL4R, KRT17, LIPN, LSM1, LSM8, LTAP1, MAD2L1, MAP1B, MCUB, MET, METTL21A, MFSD1, MIEN1, MMD, MPP1, MS4A7, MSN, MYO1B, MYOF, NABP2, NAV1, NCEH1, NINJ1, NRIP1, NSMCE1, NUBP2, NUP37, ODAPH, ORM1, OSMR, PCDHB12, PCDHB16, PCDHB8, PDE7A, PDIA4, PDLIM7, PHF10, PHLDB2, PIGC, PIGF, PLAU, PLSCR1, PMCH, POMP, PRKAR1A, PTPRK, RAB31, RANBP17, RBPMS, RESF1, RHBDL2, RHOC, RIPK1, RNF122, RPL6, RUNDC1, SCARB2, SEC61B, SIAH3, SKA2, SKA3, SLC30A5, SLC35A1, SLC4A7, SLC7A8, SLITRK5, SMIM30, SPATA6, SPDL1, SPON2, SREK1IP1, STAB1, STK38L, SULT1B1, SUSD1, SYCE2, TAGLN2, TKT, TNFRSF10A, TNFRSF12A, TPP1, TRAM1, TRAPPC2L, TRIM5, TSPAN3, TTK, UGDH, UPP1, UQCRH, WDR74, ZDHHC18, ZYX
Column: oncotarget-07-35932-s003.xlsx-Feuil1-PGS_1
Caption: Table 2. Details of the genes included in each gene set are provided in **Supplementary Table 4**

Genes (173): AADACL2, ABI3BP, ACOX2, ACSL1, ACTL7B, ADH6, AKAP7, ALDH1A1, ALOXE3, ANKRD35, ANO8, APPL2, ARHGAP26, ARHGAP40, ARRDC4, ASB17, ASPN, ATG9B, ATP10B, ATP1B1, ATP6V0A2, AVIL, B3GALT2, C1orf116, C2orf78, C6orf15, CAMKV, CAMSAP3, CASQ1, CCDC80, CDKL5, CDNF, CILP, CKMT2, CLCN1, CLDN10, CLN8, CLU, CNST, CRIP1, CROT, CRYBG2, CTNNBIP1, CTSL, CYB561, CYP3A7, DBP, DENND1B, DHRS9, DIRAS1, DLX3, DOCK11, DOCK8, DSG1, DUSP5, ECM2, EIF1AY, EPB41L3, ESYT3, EVI5L, EVPL, FBXO32, FBXO45, FMO1, FOXP2, FPR3, GABBR1, GBA2, GM2A, GSDMA, HEPHL1, HHIP, HMCN1, KLHL41, LDLRAD3, LEF1, LGALSL, LMOD2, LNX1, LPIN3, LRATD1, LRP4, LRRC20, MAP2, MAPDA, MAPK13, MEOX2, MICAL2, MME, MOSPD1, MYO6, MYOZ1, MYOZ2, NAIP, NEBL, NEDD4L, NPR3, NRAP, NT5C3A, NTS, OR10V1, OR1A1, OR1E1, OR2A5, OR4C15, OR4F3, OR6B1, OTUB2, PADI1, PCDH19, PDE9A, PERM1, PIK3CB, PLAAT3, PLB1, PLCXD2, PLEKHA2, PLEKHN1, PLK3, PLPPR4, PLXDC2, POU2F3, PRDM1, PRDX6, PRKCH, PSORS1C2, PTGFR, RNF208, RNF39, RPL10, RUNDC3A, S100A7A, SACK1A, SCN7A, SDCBP2, SEC14L1, SEPTIN5, SH3GL2, SIM2, SLC37A2, SLC6A19, SLC9A3, SLITRK2, SLPI, SORBS1, SPTLC3, STRA6, SYTL1, TBC1D24, TEX9, THBS4, THEM4, TLCD4, TMEM184A, TNFRSF19, TNXB, TOB1, TPPP, TSGA10, TSPAN7, UACA, USP2, USP54, USP6NL, VEGFD, VSIG10L, WNK2, YOD1, ZDHHC9, ZNF354B, ZNF618, ZNF711, ZSCAN2
Column: oncotarget-07-35932-s003.xlsx-Feuil1-PGS_3
Caption: Table 2. Details of the genes included in each gene set are provided in **Supplementary Table 4**

Paper: PMC5094973 (part 2 of 2)
